Paper: PMC2246098
Source: Rummagene, which extracts columns of genes from supplementary tables. Genes are given as human symbols even where the study used another organism, and not in the table's order.

Column: 1750-1172-2-47.nxml--Gene
Caption: microphthalmia, and are typically associated with characteristic syndromes (table 1). Of monogenic causes (table **2**)  Ocular phenotypes associated with gene mutations linked to anophthalmia/microphthalmiaSOX2PAX6OTX2RAXCHX10FOXE3CRYBA4
Genes (7): OTX2 SOX2 RAX CRYBA4 VSX2 FOXE3 PAX6
